Source: Rummagene, which extracts columns of genes from supplementary tables. Genes are given as human symbols even where the study used another organism, and not in the table's order.

Genes (21): NSD1, EGFR, AXIN2, TERT, MSH6, NTRK3, FLCN, CDK12, NOTCH3, FANCE, KMT2D, NCOR1, PIK3CA, HNF1A, NF1, PTCH1, CDKN2A, MEN1, TP53, RB1, BRAF
Column: tlcr-13-11-3026.nxml-Table_2-Stage

Genes (21): HNF1A, FAT1, PIK3CA, RB1, CDK12, KRAS, SMARCA4, TP53, PTCH1, CDKN2A, PTPRD, MSH6, MEN1, AXIN2, TERT, NF1, NOTCH2, EGFR, FLCN, LRP1B, FANCE
Column: tlcr-13-11-3026.nxml-Table_2-Unnamed_4

Genes (22): LRP1B, MSH6, PTPRD, MEN1, HNF1A, FLCN, NF1, RB1, KRAS, CDK12, PTCH1, CDKN2A, GLI2, TERT, TP53, APC, FANCE, FAT1, SMARCA4, AXIN2, EGFR, CREBBP
Column: tlcr-13-11-3026.nxml-Table_2-Unnamed_7

Genes (21): PIK3CA, TP53, FANCE, MEN1, NOTCH3, LRP1B, NF1, HNF1A, PTCH1, MSH6, CHEK2, CDKN2A, TERT, RB1, FLCN, PAK5, NSD1, AXIN2, KMT2D, CDK12, FBXW7
Column: tlcr-13-11-3026.nxml-Table_2-Unnamed_10

Genes (33): EGF, ERBB2, PAX3, MDC1, GATA1, BRIP1, NCOR1, IGF2R, MSH3, CD79A, WT1, CDKN1B, TP53BP1, BCL2A1, PIK3R2, CSF1R, FANCG, KAT6A, APLNR, HLA-DRB1, LRP1B, SF3B1, ATR, RPS6KB1, ETV1, NSD1, FGF19, TERT, RAD51C, SPEN, FGFR3, HDAC2, PRKCB
Column: tlcr-13-11-3026-supplementary.pdf-0-ABCB1

Genes (33): CD79B, RPTOR, ATRX, APOBEC3A, HELQ, TET2, TPMT, MDM2, CDKN2A, ERBB3, FANCI, KCNJ5, PKHD1, PTCH1, BCL2L11, CALR, SPOP, NF1, FGF2, RAD51D, ETV4, GATA2, PAX7, NT5C2, MSH6, EGFR, FGFR4, XPA, HLA-DRB5, SH2B3, LRP6, IKZF1, CSF3R
Column: tlcr-13-11-3026-supplementary.pdf-0-ABCC1

Genes (33): FGF23, PBRM1, SLC29A1, RAD54L, TFRC, MTHFR, KDM5A, CTNNB1, ETV5, NTRK1, NF2, SRC, CDKN2B, XPC, RRAS2, PLCG1, PTCH2, AURKA, TSC1, IL1B, FLCN, HGF, FANCL, HNF1A, ERBB4, GATA3, APOBEC3B, LTK, BCL2L2, CARD11, EIF1AX, CDC73, MDM4
Column: tlcr-13-11-3026-supplementary.pdf-0-ABCC3

Genes (33): XRCC1, BCL6, IL7R, AR, MED12, PML, HRAS, FANCM, ERCC1, CDKN2C, HIF1A, AURKB, CASP8, NTRK2, ETV6, RAF1, PTEN, CDH1, CUL4A, RSF1, PDCD1LG2, TGFBR1, FLI1, FGF3, SLX4, SRSF2, KDR, TSHR, MTOR, EML4, MAD1L1, GEN1, NFKBIA
Column: tlcr-13-11-3026-supplementary.pdf-0-ABCG2

Genes (33): MAP2K1, BCOR, PMS2, HSP90AA1, PTPN11, CDX2, KIF5B, ARAF, FLT1, CDH2, RUNX1, SMAD2, EP300, FGF4, MEN1, TTF1, NKX2-1, MUS81, CYP17A1, CBFB, XRCC2, TGFBR2, EWSR1, ERCC2, INPP4B, RB1, AXIN1, PDGFRA, HLA-A, STAG2, NTRK3, GLI2, FAT1
Column: tlcr-13-11-3026-supplementary.pdf-0-ABL1

Genes (33): PDGFRB, PAK1, HSPH1, EPHA2, CDH5, NOTCH1, FGF5, XRCC3, GNA11, SDHAF2, MAP2K2, CBL, SMAD4, FAT3, RELA, EZH2, MET, TMPRSS2, CEBPA, DDR2, ERCC3, MUTYH, INSR, AREG, BCORL1, HLA-B, PTPRD, POLD1, KIT, STAT1, TYMS, AXIN2, FLT3
Column: tlcr-13-11-3026-supplementary.pdf-0-ABL2

Genes (33): CBLB, STAT3, FLT4, NOTCH2, ARID1A, KMT2A, MYC, CDK1, HLA-C, AXL, BIRC7, ZBTB16, SMARCA1, IDH1, RET, U2AF1, MITF, FGF6, ERCC4, SDHB, DICER1, RAB35, FBXW7, PAK5, EPHA3, MAP2K4, TNFAIP3, POLE, CHD4, PDPK1, IRF1, GNAQ, ABRAXAS1
Column: tlcr-13-11-3026-supplementary.pdf-0-AKT1

Genes (33): MYCL, SDHC, PIK3CA, IRS2, UGT1A1, RAC1, GNAS, KMT2D, TNFRSF14, CDK12, ERCC5, POLQ, MLH1, FCGR2B, CHEK1, ZNF217, EPHA6, IDH2, CCND1, ARID1B, HLA-DPA1, RHBDF2, FGF7, BLM, DIS3, MAP2K7, SMARCA4, STAT4, B2M, FOXA1, PALB2, FANCA, NOTCH3
Column: tlcr-13-11-3026-supplementary.pdf-0-AKT2

Genes (33): TNKS, ZNRF3, PPARG, GSTP1, PIK3CB, CHEK2, SMARCB1, PARP1, ITK, KRAS, FGF1, BRAF, NOTCH4, RICTOR, MAP3K1, SDHD, RAD21, EPHA7, MYCN, CDK4, CCND2, DNMT1, ERCC6, MLLT3, FANCC, BACH1, STK11, FOXL2, VEGFA, ARID2, IDO1, FGF8, HLA-DPB1
Column: tlcr-13-11-3026-supplementary.pdf-0-AKT3

Genes (31): NPM1, CDK6, MYD88, MAP3K13, SERPINB3, HLA-DQA1, EPHB1, LAMP1, FGF10, FGF9, FANCD2, RIT1, RAD50, PPP1R15A, SMO, IGF1, MPL, DNMT3A, CCND3, BAP1, PARP2, TOP1, SUZ12, PIK3CD, ASNS, CHUK, VHL, BRCA1, ERG, FOXP1, JAK1
Column: tlcr-13-11-3026-supplementary.pdf-0-ALK

Genes (32): BRCA2, CDK8, ESR1, FGF14, PPP2R2A, MRE11, PARP3, BARD1, FANCE, IGF1R, CCNE1, RNF43, FGFR1, CIC, MAPK1, LATS1, FRS2, JAK2, SYK, H3-3A, WEE1, SETBP1, NRAS, DOT1L, HLA-DQB1, ASXL1, SOCS1, RAD51, TOP2A, PIK3CG, EPHB4, NBN
Column: tlcr-13-11-3026-supplementary.pdf-0-APC

Genes (32): PRDM1, HLA-DRA, CD274, ATM, LATS2, EPHB6, RAD51B, BCL2, IGF2, ROS1, DPYD, CREBBP, SOX2, FGFR2, CDKN1A, G6PD, TP53, JAK3, PIK3R1, NCOA3, ETS1, BRD7, NRG1, TBX3, PARP4, SETD2, MSH2, FANCF, MCL1, WRN, FGF18, HDAC1
Column: tlcr-13-11-3026-supplementary.pdf-0-APCDD1

Paper: PMC11632435
